Paper: PMC7248379
Source: Rummagene, which extracts columns of genes from supplementary tables. Genes are given as human symbols even where the study used another organism, and not in the table's order.

Column: Table_1.DOCX-0-Gene
Caption: beta actin as internal control. The sequences of the primers used are provided in **Supplementary Table S1**  Click here for additional data file
Genes (12): ANKRD1, CCL2, CCL7, CCL8, CD163, COL1A1, CXCL10, FLII, MMP12, MRC1, MSR1, RETNLB
